Paper: PMC8791944
Source: Rummagene, which extracts columns of genes from supplementary tables. Genes are given as human symbols even where the study used another organism, and not in the table's order.

Column: 41598_2022_Article_5383.nxml--IC
Caption: of the GLUT3 ligand candidates was performed at 100 µM compound concentration (Supplementary Fig. S**2**)  GLUT3 inhibitor selectivityGLUT1GLUT2GLUT3GLUT4GLUT5
Genes (5): SLC2A1, SLC2A2, SLC2A3, SLC2A4, SLC2A5
